Paper: PMC6872189
Gene lists read by software from the paper's tables and supplementary files (Rummagene). Names were converted to human gene symbols, whatever the organism studied; row order is not kept.

Column: nihms-1525315.nxml--Unnamed_0
Caption: in muscle-invasive bladder cancer compared to pT1 tumors (P= 0.035 and 0.005, respectively; see **Table 2**)  Distribution of mutations of UroSEEK gene panel in invasive bladder cancerUroSEEK genesTERTSeqSUroSeqSFGFR3TP53PIK3CACDKN2AHRASKRASERBB2VHLMLLMET
Genes (10): CDKN2A ERBB2 FGFR3 HRAS KMT2A KRAS MET PIK3CA TP53 VHL

Column: NIHMS1525315-supplement-1.xlsx-Sheet1-Supplementary_Table_S1_Primers_used_to_detect_mutations_in_the_10-gene_multiplex_panel_Uro_SeqS_and_TERT_SeqS
Caption: HRAS, KRAS, ERBB2, CDKN2A, MET, MLL, and VHL genes (UroSeqS). Primers are listed in **Supplementary Table S1**
Genes (12): CDKN2A ERBB2 FGFR3 HRAS KMT2A KRAS MET PIK3CA PLEKHS1 TERT TP53 VHL
